Source: Rummagene, which extracts columns of genes from supplementary tables. Genes are given as human symbols even where the study used another organism, and not in the table's order.

Genes (22): ACTG1, ACTN1, ACTN4, AZU1, CAT, CTSG, DEFA3, ELANE, ENO1, KRT10, LCP1, LTF, LYZ, MNDA, MPO, MYH9, PADI4, PRTN3, S100A12, S100A8, S100A9, TKT
Column: Table1.XLSX-Sheet1-ACTB
Caption: Click here for additional data file

Paper: PMC10250592
